Paper: PMC12631102
Source: Rummagene, which extracts columns of genes from supplementary tables. Genes are given as human symbols even where the study used another organism, and not in the table's order.

Column: ijbsv21p6775s4.xls-Sheet1-Unnamed_1
Genes (1047): VDAC2, OSBPL7, HLA-DOA, RRP1, KARS1, PGAM5, EIF2S2, SCPEP1, ROS1, GTF2I, ARHGDIA, RARS1, APEX1, EFTUD2, RALY, PRKAR2A, DNAJC9, EIF2S3, EIF3B, TOP2A, ACIN1, EFEMP1, RRM1, CORO1C, SAP30, GTF2B, EXOSC4, SSR1, TMED9, YME1L1, RALA, ANXA6, XRCC5, OSBP, RECQL, KCNIP3, SNRNP70, EIF4A3, ZNF207, RPLP2, DDX49, EIF6, NOP56, PPP2R1A, PABPC1, TCP1, ARL8B, ACAT1, TRMT112, AKR7A2, MAGED2, EEF1A1, OTUD6B, EIF4B, H2AZ2, CDKN2A, GTPBP4, RAB14, ENO2, TIPRL, ELAVL1, SNRPG, RPL11, ARHGAP29, CDC5L, CALR, RPS12, SRSF10, PLOD1, SART1, FABP5, H1-2, U2SURP, KPNB1, RPL13A, PPIH, HACD3, BZW2, ARPC2, SEC13, COPG1, NAMPT, TANC2, RAN, CCT3, SLIRP, RPAP3, RBM14, SRP9, PHF6, FAM120A, RPL13, ACSL4, HNRNPR, SRSF1, NT5C2, RHOA, RAB18, MYH9, TUBB4B, UQCRH, NHP2, RRP8, NOP58, ACTL6A, ACAD9, COX15, CSDE1, SRPK1, ATP5F1C, RRS1, FUBP3, PXDN, SDCBP, EXOSC2, GAR1, H1-10, RTTN, MTHFD1, TALDO1, RPL7L1, TBL2, WARS1, FAM91A1, POLR1C, CAPZA2, PPIB, PSMC1, DAXX, HINT1, PSMB7, RBM8A, PTBP1, ARHGEF2, ACP1, DCTN2, CYP27C1, FHAD1, KHSRP, IGF2BP1, PTEN, KRT19, PPIA, AP2B1, EMG1, RPLP0, NDUFB10, DNMT1, PRMT1, S100A7, PSMB9, WDR43, PSMD11, SNRPA1, PGAM1, HSP90AA1, SNW1, RPS9, DHX9, MYL6, RPS8, GSN, PNO1, EXOSC6, SRSF9, TUFM, DPM1, SLC25A6, PLA2G6, LUC7L2, EBNA1BP2, TDG, FAM184A, PURA, TECR, ANP32B, PRPF6, ANKZF1, IGLL5, FTSJ3, GLRX3, KLC1, PIP, ATAD3A, PYM1, MAGOH, SRPK2, MRPS23, HNRNPK, UGDH, PRPF3, PRSS3, RFC5, CYC1, POLDIP2, EIF5A, LGALS7, DDX18, BTF3, CDC37, RPL36AL, HNRNPA1, EIF2S1, PYGB, RPS23, DDX52, MYBBP1A, GNL3, PCOLCE2, RPL31, TPP1, HSPD1, UQCRQ, PRDX2, CTSZ, GAPDH, NIBAN2, TMEM33, WDR44, CAPNS1, BCLAF1, PGD, MRPS34, SLC16A1, CSTB, NANS, PSMG1, PKM, MRTO4, ACOT9, TAF15, PSME3, NSUN4, ATIC, KRT6A, RPS25, MITF, ENO3, RPS10, COPB1, RPL10A, RPL8, PPP1CA, CTPS2, PHB1, HSPA1B, HNRNPDL, PPM1G, AP3M1, ACTR1A, MMP19, CAPZA1, MAGEB2, GSTP1, LACTB, ILF2, COLGALT1, BUB3, ATAD3C, ARL1, AP2A2, ARL3, CAPRIN1, RTF1, PUM3, CTPS1, H3-3B, STRAP, MRPS25, NIPSNAP1, ZFR, RPL27A, S100A9, S100A8, UTP14C, PLEC, RPL28, EIF3G, SLC16A3, PRDX3, ABCB5, FUS, GTF2E2, AP2S1, EIF5B, FARSA, PGK1, YWHAH, RPL35, HSPB1, PDIA6, PSAT1, SLC25A11, SEC62, TES, RPS21, RPL3, DBN1, MSN, CDC42, ERO1A, LANCL1, HDAC1, SNX1, RPSA, PPA1, GART, LCP1, ZNF326, EIF3D, CAPZB, TUBA1C, COPE, LDHB, EIF3H, RPLP1, ARCN1, ALMS1, GPI, PSMA6, CKB, SNRPA, ACTN4, ABCF1, QPCTL, SAP18, ZNF709, GSR, LRPPRC, ALYREF, S100A10, RPL9, DSP, GMPPA, FKBP4, PSMC5, TRIM25, FAU, CDK1, CKM, RPL38, RPL26, HNRNPH2, ANXA2, HSPA5, TXN, TSLIG3A, CFL1, AHNAK, HSD17B12, BAZ1B, ACTA1, HYOU1, NAT10, SPCS2, RCL1, RPL5, RBBP4, PRDX6, RPS17, SEMA3C, RBM34, HEXIM1, RPS13, ATP5PB, ACLY, CSNK2A1, CA9, CSNK2B, CTSB, ACTB, SYNCRIP, SNRPB2, THRAP3, KRT1, PLOD3, TIMM50, HSPA6, P4HB, MRPL12, KLHDC4, RPS28, ATP5MG, SRPX, NIP7, CD70, IMP3, RCN1, C11orf98, LUC7L, RPS14, PAICS, SNRPF, VAT1, ERLIN1, ATP5F1D, RPS11, H2AC12, REPIN1, PRDX5, IPO5, SDHB, PSMA2, H1-0, TKT, EIF3I, PSMA5, CLU, NARS1, NDUFS3, PRKRA, HSPA9, CORO1B, RPS16, MCM5, EPB41L2, PSMA3, TMCO1, BMP1, RPS20, MPHOSPH10, EIF3F, PRPS1, HACD2, GSK3B, BUD23, KIF2C, RPL27, DRG1, EIF3L, MYL12A, AKR1B1, DCHS2, EIF3M, PYCR1, FAM162A, EPB41L3, UBE2I, NACA, SKP1, ANXA1, HNRNPA0, TARDBP, HSPA14, EXD3, TINAGL1, SHROOM3, NAA15, RPL18, KLC2, PA2G4, RPL32, SMARCE1, DDX21, ACADVL, PSMD6, CCT2, ACSL3, DDX54, SSR4, SF3A2, SRSF3, DKC1, RAB5C, KRT9, U2AF1, IMP4, SRSF6, PSMB2, RAB6B, HSP90AB1, CTBP1, CNBP, PSMA1, RAC1, PSMD4, TPM3, RPS15A, HDAC2, DNAJB11, POLR2H, RPS29, DDX55, EIF4A2, BCAS2, ARF1, AP1M1, ATP5PO, EEF1B2, ZC3H15, SYNE2, PSMB3, ATP5F1A, PRDX1, SYT4, PSMD14, RPL24, MLEC, SLC25A3, EEF2, NIFK, EIF3E, PCBP3, CPNE1, PACSIN3, SF3A3, PSMC2, CCDC47, CHD5, SLAIN2, PSMC4, EIF4G1, PDIA3, NDUFA10, ALB, ISYNA1, CALR3, CCT8, XRCC6, EXOSC7, SRSF5, RTCB, RNPS1, CLTC, RPS4X, MRPS27, RPL37A, AHCY, PTGES3, CKAP4, OTUB1, TRA2B, CTSD, ERP44, METAP2, RPA1, SERPINH1, LMNA, SNAP91, RBMX, TUBB8, RUVBL2, WDR5, CISD1, SRP68, EEF1D, SF1, CAND1, NOL6, RPS27A, LGALS1, RER1, SF3B6, RFC2, EHD2, DDX6, NPM1, NAP1L1, ATP6V1A, RBM12, CALML5, PDCD4, FRG1, RPS7, CLIC1, EEF1A2, HEXA, RUVBL1, SNRPD3, PFN1, RPS3A, MRM3, HADHA, PASD1, SNRPE, RIF1, EIF3C, TRIM28, H2BC21, TJP1, DCD, NFS1, PSMB5, AIMP2, WDR35, DNAJA2, ARPC1B, JUP, DHX15, TBC1D10B, PSMD2, EFHD2, ALDOA, HNRNPM, PRPF19, PHGDH, FERMT2, APOA1, UBTF, RPL22, YWHAG, MAGT1, CNTLN, NEU1, NID1, SF3B2, CALU, IPO7, HNRNPF, SLC2A1, JMJD4, CMAS, FSCN1, YWHAB, CHLSN, CPSF6, RFC4, LPL, EIF5, VIM, ARF5, RBM39, PAF1, H4C1, TUBA1A, KPNA2, RRP1B, TOMM70, ZG16B, TUBA1B, PLIN4, DCN, TRA2A, EEF1G, YBX1, TOP1, ATP5MF, LARP1, RTRAF, MCTS1, CALM2, CCT6A, IVL, ATP5PD, SSB, WBP11, PHB2, MAP1B, HNRNPH3, PCDH7, LUC7L3, CHORDC1, PALLD, SRPRB, HBB, PSMC3, SPCS3, AARS1, COPA, ADSL, RPL7, LYZ, SERPINB4, UXS1, MCM2, RPS6, VAPA, PPP2R2A, SSR3, RPL21, RPL7A, CANX, CSTA, EXOSC3, PON2, DNAJA1, TUBB, AK1, GLUL, PCBP2, PDCD6, IKBIP, RPS2, RPS15, RPL35A, PAK1IP1, HNRNPL, RPL12, LLPH, FTH1, TFB1M, ABCE1, SNRPC, RPS27, PGRMC1, DHCR7, NUDT5, PSMB4, SLC25A4, EIF3A, DDX5, ENO1, RPS26, TRAM1, RPL10, SERBP1, EXOSC9, ASS1, PFKL, TXNDC5, PHF5A, KPRP, DNAJC3, SRRM1, SNRPD1, FAF2, HNRNPUL1, TTN, KPLCE, PSMB6, AP2M1, MIF, RPF2, C1QBP, CSRP1, HADHB, BCKDK, PCMT1, SFXN1, CDC73, NUDT21, RNH1, RBM10, LBR, RANBP1, GMPS, PSMA7, NXF1, PSMB1, RPS19, EIF4E, RPL23A, CAP1, NMD3, RBBP7, NUDC, HNRNPC, SSRP1, FARSB, DEK, HTATSF1, KRT78, GALNT2, RPS24, RPL15, KPNA1, DDX17, PURB, TMED10, RPS3, EIF3K, ACOT7, PIH1D1, SRRT, MDH1, HTRA1, KIF5B, GSPT1, PDIA5, UTP3, IQGAP1, PYGL, ANP32A, ARID1A, RPL19, AKR1B15, STT3B, PSMC6, NME1, SEPTIN7, TBC1D10C, EIF1AX, PSMA4, ALDOC, RPL14, PES1, FLNA, DYNLL2, MRPL19, EEF1E1, SNRNP40, BRIX1, ETFA, SF3B4, HNRNPU, RCC1, SDHA, DAP3, EHD4, WDR77, USP15, RPS27L, HNRNPA3, CCDC80, SET, HSPA13, PTPMT1, YWHAQ, RPL30, PSMD12, FHL1, NCAPD3, PCNA, MAPK1, PPM1B, ASPH, PRPF31, H2BC15, PNN, HDGFL2, SRP14, ATP5F1B, EWSR1, U2AF2, SERPINB3, HDGF, SRP72, ST3GAL1, CNGB3, MGST1, CCT7, RPL34, AIFM1, EMC2, SEH1L, EXOSC8, PPP1CC, ILF3, CMSS1, SLC25A1, HLA-C, PLS3, CAVIN1, ERVV-1, LDHA, PRPS2, HNRNPD, ARHGAP1, SEC63, SHMT1, NMT1, RACK1, PTRH2, CRIP2, PABPN1, KRT13, HIGD1A, AHSA1, GMDS, ZNF493, DSC1, LYAR, ACTR2, EPRS1, MATR3, P4HA1, PLBD2, SART3, RPL18A, SUB1, PCOLCE, LGALS3, CCAR1, MRM1, LRRC47, RPP30, TPM4, SRP19, ETF1, ZC3HAV1, NSUN2, PSME2, UBA1, NME2, NAA10, RCC2, TBCB, CRNKL1, MAK16, PEG10, TUBA4A, DDX23, DSTN, WDR1, RSL1D1, RPL4, MDH2, ERH, IFI16, PRSS1, BYSL, TOR1B, ABCF2, DPYSL2, AGPS, ATP6AP2, IDH2, DVL2, IVNS1ABP, PFDN2, AIMP1, DDX39A, ARPC4, CCDC42, RPN1, RPL29, TRMT10C, SEC22B, PRMT5, KRT18, CAD, NOP2, HNRNPAB, NONO, PRDX4, RPN2, LIMA1, ARF4, PSMD7, STIP1, BMS1, HSPA8, PPP2CA, HNRNPUL2, G6PD, CDK9, METTL15, AP3B1, MAN1A1, VCP, COPB2, VPS35, KRT5, GPX4, RPA3, RPL23, MILR1, CASP14, SNRPD2, CIRBP, YWHAZ, YTHDF2, PSMD3, FXR1, SND1, EIF3J, GANAB, ACTR3, ZCCHC3, DARS1, SNRPN, MRPL47, GDI2, DDX39B, H1-5, PIP5K1A, CCT5, TPI1, TSR1, HSD17B10, ARG1, KPNA4, RBM3, NUCLEOLIN, YWHAE, RPS5, RPL6, EIF4A1, SFPQ, ITM2B, IFRD2, PCBP1, HNRNPH1, DHRS4L2, AMPD2, RAB1A, PRPSAP1, KRT6B, KHDRBS1, KRT14, MYO18B, HNRNPA2B1, RPL36, SQLE, LRRC59, SNU13, NIPSNAP2, SFN, SSBP1, THBS1, CACYBP, FBL, TBL1X, CCT4, UBE2L3, RCN2, BCCIP, GNB2, THBS3, RAB10, GNAS, SRSF2, DDX3X, LRRC49, FAR1, TUBB2B, DDX47, MTHFD2, RDX, DSG1, HMGB1, MCM3, YBX3, PARP1, MAT2A, RPS18, SEMA3E, SMU1, PPAN, RAB21, SCD, SRSF7, HPRT1, CHCHD2, IK, TOMM34, IMPDH2, PSMD13, NCBP2, ADAM10, PRPF4, RPL17, SLC25A5, STOML2, SERPINB12, HSP90B1, SHMT2
